Paper: PMC2118536
Gene lists read by software from the paper's tables and supplementary files (Rummagene). Names were converted to human gene symbols, whatever the organism studied; row order is not kept.

Column: jexpmed_jem.20062104_4.xls-MC_vs_CC_down_symbols_txt-Unnamed_1
Caption: [Supplemental Material Index]
Genes (201): ABLIM1 ABR ADD3 APAF1 ARHGDIB ASPM ATM BARD1 BCL11A BCL6 BCLAF1 BIK BLNK BMPR1A BTNL9 BUB1B BUB3 C1orf116 CBFB CBS CCL21 CCNA2 CCND3 CCNI CD2BP2 CD9 CDC27 CDC7 CDKN2C CDT1 CENPC CENPE CENPF CENPK COX7C CPNE5 CR2 CRBN CSF2RB CTCF CUX1 CXCR4 DCK DCXR DDX17 DEK DEPDC1 DTX1 DUT EIF4G3 ELF1 EPS15L1 EYA3 FABP5 FAM3C FBXO25 FCRL1 FCRL3 FCRLA FOS FOXM1 G2E3 GCA GNAI3 GPR160 GPR18 HBS1L HDAC7 HHEX HNRNPM HRK HTR3A ICOSLG IFITM3 IKBKE IMPDH2 INPP5A INPP5D IQSEC1 IRAG2 IRF8 ITGB2 ITGB4 ITM2B ITPR3 ITSN2 KIF15 KLHL5 LCK LHFPL2 LIG1 LIMK1 LMNB1 LMO2 LY86 MAP4K3 MAPRE2 MARCKSL1 MCM7 MIS18BP1 MKI67 MSH2 MX2 MYBL1 MYO1E NEIL1 NEK2 NFATC1 NFKB2 NIBAN3 NIN NLRC3 NPAT NSMAF NUP153 ODC1 P2RY8 PAG1 PARP1 PCSK7 PDGFD PDS5B PDXP PELI1 PHC2 PIK3AP1 PKMYT1 PLK1 POLE POLE3 POU2F2 PPP1CC PPP1R1A PPP2R3B PPP6R1 PRDX6 PRKAR2A PRKDC PTBP1 PTEN PTK2 PTPN18 PTPN6 PTX3 PYGO2 QPCT RBBP4 RCBTB2 RCOR1 RELB RFC1 RFC4 RGS13 RIPOR2 RRM1 RUBCN RWDD2B SDCBP SERPINA9 SETD7 SETDB2 SGK1 SGO2 SHMT2 SIT1 SIVA1 SLCO4A1 SMARCA4 SNX5 SOD1 SORL1 SP3 SPI1 SS18L2 ST14 STAG2 STK38 STRBP SUV39H1 TACC3 TBXT TCL1A TERT TLR1 TLR10 TNFRSF17 TOX TSC1 TUBB UBE2C UHRF1 UIMC1 UNG VHL VNN2 WEE1 XRCC4 ZBTB44 ZFP36 ZFP36L1 ZNF106

Column: jexpmed_jem.20062104_6.xls-PRIMARY_CCvMEM_amp2_txt-Unnamed_1
Caption: [Supplemental Material Index]
Genes (102): ABCC1 ARHGAP25 ASAH1 ATF3 ATRX B2M BCL11A CALM1 CARMIL1 CASP1 CCDC18 CD1C CD24 CD44 CD68 CDKN1A CSNK1E CTNNB1 CXCR4 CYLD CYRIA DCTD DUSP5 ELL2 ENTPD1 EPHB1 FCGR2B FCRL1 FGR FPR1 FYTTD1 GLUL GNPDA1 H2AC6 HARS2 HCK HLA-A HLA-E HRK HSPA1A HSPA1L IDS IER5 IFI44L IFNAR1 IFNGR1 IKZF1 IL10RB IL12A IL13RA1 IL6 IRF1 IRF4 ITGAM ITGAV ITGAX JUN JUNB KPNA3 KPNB1 LEPROTL1 MED13 MNDA MXD1 MYADM MYC NDRG1 NFATC1 NFKBIA NUP160 PBX3 PBXIP1 PELI1 PKN1 PPP3CA QRSL1 RALB RBMS1 RGS1 RGS14 RICTOR RNASET2 RPL27 RPS4X SDAD1 SELL SEPTIN6 SLC2A1 SOD2 SPDYE1 STAG1 TCF12 TIMP2 TNFAIP3 TNFRSF10B TNFSF10 TNFSF9 TSC22D3 UBR2 USPL1 ZFP36 ZNF292

Column: jexpmed_jem.20062104_3.xls-PC_vs_CC_up_symbols_txt-Unnamed_1
Caption: [Supplemental Material Index]
Genes (229): AARS1 ADAM12 AIM2 ALDH1A1 ALG9 ANXA6 APOL3 ATP5PF ATP6V0B ATRAID AUP1 B2M BAK1 BAZ1B BIN2 BLK BMP6 BTG2 BTN3A2 C7 CALM1 CALR CAPN12 CASP1 CCL3 CCNC CCND2 CCPG1 CD180 CD200 CD27 CD38 CD3G CD55 CD58 CD59 CD63 CD9 CD99 CDKN1B CDKN2C CDKN3 CHD1 CHID1 CLIP1 CLU COX15 CRADD CRBN CSTB CTSA CTSC CTSL CXCL8 CYCS CYRIA CYTIP DAD1 DDOST DIPK1A DLC1 DNAJA4 DNAJB9 DNAJC3 DUSP5 EBAG9 EDEM2 EIF2B1 EIF2S2 ELF4 ELK3 ENTPD1 EPDR1 ERGIC3 ERP44 EVI2A EVI2B FBXO31 FCGR2B FCGRT FCRL5 FGFR3 FKBP11 FTL FTSJ1 FUT8 GLIPR1 GLRX GLS GNG10 GNL3 GRK5 GSK3B GSPT1 GUK1 H1-2 H1-3 H2AC18 H2BC12 HCST HEXB HLA-A HLA-G HSH2D HSPA5 HSPBAP1 ICAM2 ICAM3 IFI30 IFNAR2 IGLL1 IL15RA IL2 IQGAP2 IRAK1 IRF2 IRF4 IRS1 ISG20 ITGB2 ITGB7 ITM2B JCHAIN KCNN3 KIAA0753 KIAA1549 LAMTOR3 LGALS1 LILRB1 LY6E LYPD5 MALL MANF MAP2K2 MCL1 MGLL MMP10 MOGS MORC3 NARS1 NCF1 NLK NOMO1 NRAS NSD2 NUCKS1 OAS1 OS9 P2RX5 PDCD2 PDIA4 PDXK PGRMC2 PIK3CG PLOD1 PMS2 PNOC PPIB PPP1R2 PRDM1 PRDX4 PRKCB PTP4A3 PTPN22 RABAC1 RBPMS RCBTB2 RCSD1 REEP5 REXO2 RGS11 ROR1 RPN1 RUNX1 S100A4 SARAF SCD SCYL1 SEC14L1 SELL SELPLG SERPINB1 SH3BP2 SHMT2 SLA SLC17A9 SLC30A5 SLC31A2 SLC7A5 SLCO3A1 SPCS3 SRP54 SRP72 SRRM2 SSR1 SSR3 SSR4 ST6GAL1 STRN SUB1 SULT1C2 SYK SYVN1 TADA2A TAPBP TARS1 TLK1 TMEM41B TNFRSF17 TP53INP1 TPST2 TRADD TRAM1 TSHR TWF1 TXNIP UAP1 UBA5 UBD UBE2J1 UMPS VAMP5 VEGFA WARS1 XBP1 YIF1B ZBTB1 ZBTB38 ZNF107

Column: jexpmed_jem.20062104_2.xls-PC_v_CC_decreased2_txt-Unnamed_1
Caption: [Supplemental Material Index]
Genes (523): ABCF1 ABL1 ABR ACOT7 ACTB ACTG1 ACTG2 ADA ADK AK2 AKAP10 ALDOC AMFR ANP32A AP1AR AP1S3 APC APEX1 ARAF ARHGAP19 ARHGAP25 ARL6IP1 ATF5 ATIC ATXN2 ATXN3 AURKA AURKB BACH2 BANK1 BARD1 BCAS4 BCL11A BCL2A1 BCL6 BCL7A BCLAF1 BHLHE40 BIRC3 BNIP3 BST1 BTF3 BTG1 BUB1B BUB3 BZW1 CA2 CAMK2D CBS CCDC18 CCL17 CCN2 CCNA2 CCND3 CCNI CCT3 CD19 CD1A CD22 CD24 CD37 CD40 CD44 CD52 CD58 CD74 CD79B CD80 CD82 CD83 CDC27 CDC7 CDCA2 CDH5 CDK2AP1 CDK4 CDK5 CDKL5 CDT1 CEACAM5 CENPF CENPK CFAP20 CHAF1A CHD4 CHD8 CIRBP CLDN3 CLK1 CLK2 CLK3 CNOT9 CORO1A COTL1 COX17 CR2 CREBBP CREG1 CREM CSE1L CSF2RB CSK CSNK1E CTCF CTNNA1 CTNNB1 CUL3 CUX1 CXCL5 CXCR4 CXCR5 CYB5B CYFIP2 CYP4B1 CYTH1 DAPP1 DCXR DDB2 DDT DDX18 DDX21 DEK DGKA DHFR DIPK1A DLD DNMT1 DOCK7 DPYSL2 DTX1 DTYMK DUSP2 DUT DVL2 DYRK1A E2F4 EBF1 EEF1A1 EFNA1 EIF3E EIF4G3 ELF1 ELF2 ELK1 ENO1 ETS1 EZH2 EZR FANCA FAS FASTKD4 FGFR1 FH FMO1 FNBP1 FOXM1 FOXP1 FUS FYTTD1 GBE1 GCA GCSAM GEM GLUD1 GLYR1 GMIP GMPS GNAI3 GNB1 GOLGA6A GOT1 GPX4 GRK2 GRSF1 GSK3A GSTM2 H4C2 HADH HCAR3 HCFC1 HCLS1 HDAC1 HDAC2 HDAC3 HIF1A HLA-DMA HLA-DMB HLA-DPA1 HLA-DPB1 HLA-DQA1 HLA-DQB1 HLA-DRA HLA-DRB1 HMGA1 HMGB1 HMGB2 HMMR HNRNPL HP1BP3 HSP90AA1 HSP90AB1 HSPA2 HYAL1 ID3 IDI1 IER5 IFI6 IGBP1 IKBKB IKBKE IKZF1 IL10RB IL13RA1 IL16 IL21R IL4R ILF3 ILK IMPDH2 INPP4A INPP5A INPP5D IQGAP2 IRAG2 ITGB5 JAK1 KATNA1 KIF23 KIT KLF6 KPNB1 KRAS LCK LCOR LCP1 LHFPL6 LIF LIMK1 LMNB1 LMO2 LNPK LPAR2 LRRC41 LTA4H LTB LTN1 LYN LYPLAL1 MAP3K7 MAP3K8 MAPRE2 MARCKSL1 MAX MAZ MBNL1 MCM2 MCM5 MCM7 MDFIC MDH1 MELK MET MEX3C MICB MKI67 MLH1 MMD MME MOB3A MREG MS4A1 MSH2 MSH6 MX1 MYB MYO1E NAB2 NAMPT NCAPH NCOA1 NCOR2 NEDD4 NEIL1 NEIL3 NEK6 NFATC2 NFKB1 NFKB2 NFKBIA NFKBID NIBAN3 NIN NMI NOA1 NPAT NPM1 NPM3 NR4A1 NREP NUDCD3 NUP153 ODC1 OGG1 OSBPL11 P2RY8 PAG1 PAK2 PARG PARP1 PARP10 PAX3 PAX5 PCM1 PCNA PCSK7 PDS5A PEA15 PFKM PFN1 PGD PHB2 PHC2 PHF11 PHKA2 PHKB PIK3R1 PIM3 PKMYT1 PKN1 PLA2G4B PLEK PLK1 PMAIP1 POLD2 POLE POLE3 POU2F2 PPM1G PPP1CC PPP2R1A PPP2R2A PPP2R5B PPP6R1 PRG4 PRKAB1 PRKACA PRKCD PRKCH PRKDC PRP4K PRPF38B PRRC2B PSIP1 PSMB9 PTBP1 PTBP3 PTEN PTPRD PYGO2 RAB8B RABIF RAD23B RAD51C RALA RALGAPB RAN RB1 RBBP4 RBFA RBMX RCOR1 RELB RFC4 RFTN1 RFX5 RGS1 RGS10 RGS16 RGS2 RGS4 RHOA RHOH RICTOR RPA1 RPA2 RPA3 RPL13 RPL22 RPL37A RPL8 RPS12 RPS18 RPS20 RPS25 RPS27A RPS3 RPS3A RPS6 RPS6KA1 RPSA RRAGD RRAS2 RRM1 RRM2 RRM2B RUBCN RUBCNL RUNX3 RUVBL2 RYK S100A1 SAMD1 SAMSN1 SEC24B SELP SENP1 SERPINA1 SERPINA9 SET SF1 SF3B4 SFSWAP SGO2 SH3KBP1 SHMT1 SIT1 SIVA1 SLC20A1 SLC25A3 SLC25A5 SLC2A3 SMAD4 SMARCA4 SMC4 SNAP25 SNRPA SNW1 SNX10 SNX5 SOCS1 SOD1 SORL1 SPDYE1 SPI1 SPIB SREK1IP1 SRF SRPK1 SS18L2 ST13 STAG1 STAG2 STAT5A STAT5B STAT6 STK17A STK24 STK39 STRBP SUPT16H SUSD3 SWAP70 TACC1 TACC3 TCERG1 TCL1A TFCP2 TIMELESS TK1 TLR10 TLR4 TMED8 TMEM123 TMEM260 TMSB4X TMSB4Y TNFAIP3 TNFRSF10B TNK2 TNPO1 TOMM20 TOP2A TOX TPR TRADD TRAF1 TRAF3IP2 TRAPPC10 TRIB3 TRIM26 TRIP10 TTK TUBA1C TUBB UBE2A UBE2C UBE2D1 UGP2 UHRF1 UNG USP1 USP7 USP9X USPL1 VASP VAV3 VCL VEGFA VEGFB VPS35 VRK2 VTA1 WDR5 WEE1 XPO1 YY1 ZBTB14 ZBTB44 ZC3H7A ZCCHC7 ZFP36L1 ZNF608 ZNF672

Column: jexpmed_jem.20062104_5.xls-MC_vs_CC_up_symbols_txt-Unnamed_1
Caption: [Supplemental Material Index]
Genes (207): ADA ADAM12 ADAM8 ADORA2A AICDA AP1G1 AP3M2 APBB1IP ARID3A ATF3 ATP1A1 AUP1 AVEN AVL9 BATF BATF3 BCL2 BCL2L1 BCL2L14 BIRC2 CAB39 CAMK4 CASP8 CCDC50 CCL17 CCL22 CCM2 CCN2 CCR7 CD200 CD40 CD55 CD59 CD69 CD70 CD80 CD83 CD86 CDK6 CDKN1A CDKN1B CENPV CFLAR CIITA CISH CLIP1 CMPK1 CMTM6 COX15 CSF2 CTSB CX3CL1 CXCL10 CYP1A1 CYP1B1 CYTIP DAD1 DAP DAPK1 DLC1 DPYSL2 DUSP5 DVL3 ELOC ENTPD1 EPHB1 ETV6 EVI2A FAM162A FCER2 FCGRT FUS GATA3 GET4 GLRX GLS GNG11 GNPDA1 GOLGB1 GPSM3 GPX1 GRK5 GSTT1 H1-2 H2BC12 HCST HDHD3 HLA-A HLA-DPA1 HLA-DQA1 HLA-E HOMER2 HSPA1A ICAM3 IFNAR2 IFNGR2 IL12RB1 IL13RA1 IL17RB IL2 IL2RB IL2RG IL4R IRF2 ISG20 ISL1 ITGAL JCHAIN JUN KMT2A LARP4 LEPROTL1 LGALS1 LGMN LITAF LSP1 MAL MANF MAP4 MARCKS MED13 MEF2A MFHAS1 MGAT1 MGLL MSC MTHFD2 MYLIP NCF2 NCOR2 NECAP2 NEK3 NFIL3 NFKBID NGRN NKIRAS2 NLRC5 NTRK2 PARVG PIK3R1 PNPLA7 POR PPP1R2 PPP2R2A PPP3CA PRNP PTPN12 QSOX1 RAB31 RALB RARG REEP5 RGS14 RGS9 RHOF RICTOR RIPK2 RUNX1 RUNX3 S100A4 SARAF SCAF4 SEC14L1 SKAP1 SLAMF1 SLAMF7 SLC20A1 SLC7A6OS SMAD2 SMARCA2 SOX4 SP110 SPPL2B STAT5A STIM1 STK38L STRN SUPT6H SYTL2 TAP2 TAX1BP1 TCF7 TLK1 TNF TNFAIP3 TNFRSF10D TNFRSF14 TNFRSF8 TNFSF4 TOM1 TP73 TRAF1 TRAM2 TRD TRIP10 TSC22D1 TXN TXNIP UGT2B7 USP47 VAMP5 VCL WARS1 WIPF1 WSB2 XBP1 ZDHHC14

Column: jexpmed_jem.20062104_7.xls-Sheet1-Unnamed_1
Caption: [Supplemental Material Index]
Genes (5): BACH2 BCL6 PAX5 PRDM1 XBP1
